Gene lists read by software from the paper's tables and supplementary files (Rummagene). Names were converted to human gene symbols, whatever the organism studied; row order is not kept.

Genes (8): ARRDC3, LRMDA, NTN1, OCA2, PBX1, RAD51B, SYT6, ZFHX3
Column: pone.0122413.s003.docx-0-S2_Table_Associations_between_previously_identified_SNPs_and_DFS_of_breast_cancer_by_tumor_subtypes_in_the_discovery_set_2
Caption: GWAS of prognosis and DFS in the SEBCS by tumor subtypes are listed in **S2 Table**  Associations between previously identified SNPs and DFS of breast cancer by tumor subtypes in the discovery set.(DOCX)  Click here for additional data file

Paper: PMC4395109
